Paper: PMC7131892 (part 47 of 222)
Gene lists read by software from the paper's tables and supplementary files (Rummagene). Names were converted to human gene symbols, whatever the organism studied; row order is not kept.

Column: NIHMS1554664-supplement-Sup_DataSet_5.xlsx-GO_AD-Unnamed_276
Caption: top of the list by performing an incremental enrichment analysis (Methods, see Supplementary Data 4–**5**)  Supplementary Data 5 Gene ontologies of brain disorder risk genes based on cMAGMA
Genes (6): AKT1, LAT, PRKCB, SERBP1, SFRP2, VWC2L

Column: NIHMS1554664-supplement-Sup_DataSet_5.xlsx-GO_AD-Unnamed_277
Caption: top of the list by performing an incremental enrichment analysis (Methods, see Supplementary Data 4–**5**)  Supplementary Data 5 Gene ontologies of brain disorder risk genes based on cMAGMA
Genes (6): ADAMTS16, BCL10, CCN1, CNTNAP2, KLRK1, TERF2IP

Column: NIHMS1554664-supplement-Sup_DataSet_5.xlsx-GO_AD-Unnamed_278
Caption: top of the list by performing an incremental enrichment analysis (Methods, see Supplementary Data 4–**5**)  Supplementary Data 5 Gene ontologies of brain disorder risk genes based on cMAGMA
Genes (6): GREM1, IFNA7, PTPRF, RSPO3, SETDB1, TRAF6

Column: NIHMS1554664-supplement-Sup_DataSet_5.xlsx-GO_AD-Unnamed_279
Caption: top of the list by performing an incremental enrichment analysis (Methods, see Supplementary Data 4–**5**)  Supplementary Data 5 Gene ontologies of brain disorder risk genes based on cMAGMA
Genes (6): CATSPER1, EGFR, ENSA, NECTIN4, PSMB11, SMAD3

Column: NIHMS1554664-supplement-Sup_DataSet_5.xlsx-GO_AD-Unnamed_280
Caption: top of the list by performing an incremental enrichment analysis (Methods, see Supplementary Data 4–**5**)  Supplementary Data 5 Gene ontologies of brain disorder risk genes based on cMAGMA
Genes (6): CGN, CHRNA7, IFNA14, NOD2, PKLR, RSPO2

Column: NIHMS1554664-supplement-Sup_DataSet_5.xlsx-GO_AD-Unnamed_281
Caption: top of the list by performing an incremental enrichment analysis (Methods, see Supplementary Data 4–**5**)  Supplementary Data 5 Gene ontologies of brain disorder risk genes based on cMAGMA
Genes (6): ABCG8, ADAM15, CRB2, DPP10, IFNA13, RHEBL1

Column: NIHMS1554664-supplement-Sup_DataSet_5.xlsx-GO_AD-Unnamed_282
Caption: top of the list by performing an incremental enrichment analysis (Methods, see Supplementary Data 4–**5**)  Supplementary Data 5 Gene ontologies of brain disorder risk genes based on cMAGMA
Genes (6): ASTN2, GJC3, IFNA17, NFKBID, PHLDB2, RALB

Column: NIHMS1554664-supplement-Sup_DataSet_5.xlsx-GO_AD-Unnamed_283
Caption: top of the list by performing an incremental enrichment analysis (Methods, see Supplementary Data 4–**5**)  Supplementary Data 5 Gene ontologies of brain disorder risk genes based on cMAGMA
Genes (5): EIF2A, GRIN1, IFNA4, NOTCH1, TRAPPC9

Column: NIHMS1554664-supplement-Sup_DataSet_5.xlsx-GO_AD-Unnamed_284
Caption: top of the list by performing an incremental enrichment analysis (Methods, see Supplementary Data 4–**5**)  Supplementary Data 5 Gene ontologies of brain disorder risk genes based on cMAGMA
Genes (6): ANKRD1, CTNNB1, KCNA3, PRKDC, SFRP2, UCN2

Column: NIHMS1554664-supplement-Sup_DataSet_5.xlsx-GO_AD-Unnamed_285
Caption: top of the list by performing an incremental enrichment analysis (Methods, see Supplementary Data 4–**5**)  Supplementary Data 5 Gene ontologies of brain disorder risk genes based on cMAGMA
Genes (6): ADM, CX3CR1, DGKQ, FZD8, LYN, TENM2

Column: NIHMS1554664-supplement-Sup_DataSet_5.xlsx-GO_AD-Unnamed_286
Caption: top of the list by performing an incremental enrichment analysis (Methods, see Supplementary Data 4–**5**)  Supplementary Data 5 Gene ontologies of brain disorder risk genes based on cMAGMA
Genes (5): ARHGAP18, KCNA2, LGALS9, LIN7C, SFRP2

Column: NIHMS1554664-supplement-Sup_DataSet_5.xlsx-GO_AD-Unnamed_287
Caption: top of the list by performing an incremental enrichment analysis (Methods, see Supplementary Data 4–**5**)  Supplementary Data 5 Gene ontologies of brain disorder risk genes based on cMAGMA
Genes (5): EGFR, KCNG2, PAK1, SRD5A1, WNT10B

Column: NIHMS1554664-supplement-Sup_DataSet_5.xlsx-GO_AD-Unnamed_288
Caption: top of the list by performing an incremental enrichment analysis (Methods, see Supplementary Data 4–**5**)  Supplementary Data 5 Gene ontologies of brain disorder risk genes based on cMAGMA
Genes (5): PYDC1, RPL7A, SCRIB, SLC22A3, ST14

Column: NIHMS1554664-supplement-Sup_DataSet_5.xlsx-GO_AD-Unnamed_289
Caption: top of the list by performing an incremental enrichment analysis (Methods, see Supplementary Data 4–**5**)  Supplementary Data 5 Gene ontologies of brain disorder risk genes based on cMAGMA
Genes (5): EGFR, FKRP, SH3GLB2, TBX6, UBB

Column: NIHMS1554664-supplement-Sup_DataSet_5.xlsx-GO_AD-Unnamed_290
Caption: top of the list by performing an incremental enrichment analysis (Methods, see Supplementary Data 4–**5**)  Supplementary Data 5 Gene ontologies of brain disorder risk genes based on cMAGMA
Genes (5): FOS, HMGA2, KCNIP1, LRRC4C, PSPH

Column: NIHMS1554664-supplement-Sup_DataSet_5.xlsx-GO_AD-Unnamed_291
Caption: top of the list by performing an incremental enrichment analysis (Methods, see Supplementary Data 4–**5**)  Supplementary Data 5 Gene ontologies of brain disorder risk genes based on cMAGMA
Genes (5): CDKN2B, CNOT12, ITGB1, KCNA4, PLA2G1B

Column: NIHMS1554664-supplement-Sup_DataSet_5.xlsx-GO_AD-Unnamed_292
Caption: top of the list by performing an incremental enrichment analysis (Methods, see Supplementary Data 4–**5**)  Supplementary Data 5 Gene ontologies of brain disorder risk genes based on cMAGMA
Genes (5): CACNB4, CYTL1, GSN, PCDH15, TENM4

Column: NIHMS1554664-supplement-Sup_DataSet_5.xlsx-GO_AD-Unnamed_293
Caption: top of the list by performing an incremental enrichment analysis (Methods, see Supplementary Data 4–**5**)  Supplementary Data 5 Gene ontologies of brain disorder risk genes based on cMAGMA
Genes (5): ALAD, FERMT3, IFNL1, PKHD1, VEGFC

Column: NIHMS1554664-supplement-Sup_DataSet_5.xlsx-GO_AD-Unnamed_294
Caption: top of the list by performing an incremental enrichment analysis (Methods, see Supplementary Data 4–**5**)  Supplementary Data 5 Gene ontologies of brain disorder risk genes based on cMAGMA
Genes (5): ALK, CAV3, FREM2, PLCB3, SLC25A25

Column: NIHMS1554664-supplement-Sup_DataSet_5.xlsx-GO_AD-Unnamed_295
Caption: top of the list by performing an incremental enrichment analysis (Methods, see Supplementary Data 4–**5**)  Supplementary Data 5 Gene ontologies of brain disorder risk genes based on cMAGMA
Genes (5): ADM, ALDOA, DLG5, KCNB2, TRIM8

Column: NIHMS1554664-supplement-Sup_DataSet_5.xlsx-GO_AD-Unnamed_296
Caption: top of the list by performing an incremental enrichment analysis (Methods, see Supplementary Data 4–**5**)  Supplementary Data 5 Gene ontologies of brain disorder risk genes based on cMAGMA
Genes (5): AP2A2, EXT2, MPP7, NEUROD2, SESN3

Column: NIHMS1554664-supplement-Sup_DataSet_5.xlsx-GO_AD-Unnamed_297
Caption: top of the list by performing an incremental enrichment analysis (Methods, see Supplementary Data 4–**5**)  Supplementary Data 5 Gene ontologies of brain disorder risk genes based on cMAGMA
Genes (5): FADS1, GJD3, ITGB1, MSGN1, PTEN

Column: NIHMS1554664-supplement-Sup_DataSet_5.xlsx-GO_AD-Unnamed_298
Caption: top of the list by performing an incremental enrichment analysis (Methods, see Supplementary Data 4–**5**)  Supplementary Data 5 Gene ontologies of brain disorder risk genes based on cMAGMA
Genes (5): ADAMTS12, CD226, DIABLO, FOXO1, PRNP

Column: NIHMS1554664-supplement-Sup_DataSet_5.xlsx-GO_AD-Unnamed_299
Caption: top of the list by performing an incremental enrichment analysis (Methods, see Supplementary Data 4–**5**)  Supplementary Data 5 Gene ontologies of brain disorder risk genes based on cMAGMA
Genes (5): ACSL1, ANK3, CNTN2, EDNRA, MALT1

Column: NIHMS1554664-supplement-Sup_DataSet_5.xlsx-GO_AD-Unnamed_300
Caption: top of the list by performing an incremental enrichment analysis (Methods, see Supplementary Data 4–**5**)  Supplementary Data 5 Gene ontologies of brain disorder risk genes based on cMAGMA
Genes (5): ADAM17, MYD88, PDE4B, PTH, TWF1

Column: NIHMS1554664-supplement-Sup_DataSet_5.xlsx-GO_AD-Unnamed_301
Caption: top of the list by performing an incremental enrichment analysis (Methods, see Supplementary Data 4–**5**)  Supplementary Data 5 Gene ontologies of brain disorder risk genes based on cMAGMA
Genes (5): ADAM8, IMPACT, LRRC26, POU4F1, RELA

Column: NIHMS1554664-supplement-Sup_DataSet_5.xlsx-GO_AD-Unnamed_302
Caption: top of the list by performing an incremental enrichment analysis (Methods, see Supplementary Data 4–**5**)  Supplementary Data 5 Gene ontologies of brain disorder risk genes based on cMAGMA
Genes (5): ADAM17, COMMD1, GJA1, KLF10, SGCZ

Column: NIHMS1554664-supplement-Sup_DataSet_5.xlsx-GO_AD-Unnamed_303
Caption: top of the list by performing an incremental enrichment analysis (Methods, see Supplementary Data 4–**5**)  Supplementary Data 5 Gene ontologies of brain disorder risk genes based on cMAGMA
Genes (5): DST, FAF1, HHEX, SLC16A1, TRIB1

Column: NIHMS1554664-supplement-Sup_DataSet_5.xlsx-GO_AD-Unnamed_304
Caption: top of the list by performing an incremental enrichment analysis (Methods, see Supplementary Data 4–**5**)  Supplementary Data 5 Gene ontologies of brain disorder risk genes based on cMAGMA
Genes (5): BAG3, DAB2, JUP, LARP1, SCN10A

Column: NIHMS1554664-supplement-Sup_DataSet_5.xlsx-GO_AD-Unnamed_305
Caption: top of the list by performing an incremental enrichment analysis (Methods, see Supplementary Data 4–**5**)  Supplementary Data 5 Gene ontologies of brain disorder risk genes based on cMAGMA
Genes (5): DMP1, DNAAF1, RRAGA, STAC3, TLR6

Column: NIHMS1554664-supplement-Sup_DataSet_5.xlsx-GO_AD-Unnamed_306
Caption: top of the list by performing an incremental enrichment analysis (Methods, see Supplementary Data 4–**5**)  Supplementary Data 5 Gene ontologies of brain disorder risk genes based on cMAGMA
Genes (5): ABRA, KCNQ5, SST, UTRN, WNT3A

Column: NIHMS1554664-supplement-Sup_DataSet_5.xlsx-GO_AD-Unnamed_307
Caption: top of the list by performing an incremental enrichment analysis (Methods, see Supplementary Data 4–**5**)  Supplementary Data 5 Gene ontologies of brain disorder risk genes based on cMAGMA
Genes (5): CAST, CMKLR1, GHRL, GNG2, WNT7A

Column: NIHMS1554664-supplement-Sup_DataSet_5.xlsx-GO_AD-Unnamed_308
Caption: top of the list by performing an incremental enrichment analysis (Methods, see Supplementary Data 4–**5**)  Supplementary Data 5 Gene ontologies of brain disorder risk genes based on cMAGMA
Genes (5): ASAP1, BRMS1, KCNB1, RHOC, TPCN1

Column: NIHMS1554664-supplement-Sup_DataSet_5.xlsx-GO_AD-Unnamed_309
Caption: top of the list by performing an incremental enrichment analysis (Methods, see Supplementary Data 4–**5**)  Supplementary Data 5 Gene ontologies of brain disorder risk genes based on cMAGMA
Genes (5): FZD4, KCNJ11, PTPRD, TTN, USF1

Column: NIHMS1554664-supplement-Sup_DataSet_5.xlsx-GO_AD-Unnamed_310
Caption: top of the list by performing an incremental enrichment analysis (Methods, see Supplementary Data 4–**5**)  Supplementary Data 5 Gene ontologies of brain disorder risk genes based on cMAGMA
Genes (5): GJA4, MISO1, THY1, TIAM1, WNT9B

Column: NIHMS1554664-supplement-Sup_DataSet_5.xlsx-GO_AD-Unnamed_311
Caption: top of the list by performing an incremental enrichment analysis (Methods, see Supplementary Data 4–**5**)  Supplementary Data 5 Gene ontologies of brain disorder risk genes based on cMAGMA
Genes (5): NODAL, PRKCA, SHISA7, STC1, TRAF6

Column: NIHMS1554664-supplement-Sup_DataSet_5.xlsx-GO_AD-Unnamed_313
Caption: top of the list by performing an incremental enrichment analysis (Methods, see Supplementary Data 4–**5**)  Supplementary Data 5 Gene ontologies of brain disorder risk genes based on cMAGMA
Genes (5): ADAMTS5, FOSL1, HLCS, MMP14, VWC2

Column: NIHMS1554664-supplement-Sup_DataSet_5.xlsx-GO_AD-Unnamed_314
Caption: top of the list by performing an incremental enrichment analysis (Methods, see Supplementary Data 4–**5**)  Supplementary Data 5 Gene ontologies of brain disorder risk genes based on cMAGMA
Genes (5): CATSPER4, FZD1, LARP1, SPHK1, SRSF2

Column: NIHMS1554664-supplement-Sup_DataSet_5.xlsx-GO_AD-Unnamed_315
Caption: top of the list by performing an incremental enrichment analysis (Methods, see Supplementary Data 4–**5**)  Supplementary Data 5 Gene ontologies of brain disorder risk genes based on cMAGMA
Genes (5): CCT8, GJB3, NHLH2, SKI, TPCN2

Column: NIHMS1554664-supplement-Sup_DataSet_5.xlsx-GO_AD-Unnamed_316
Caption: top of the list by performing an incremental enrichment analysis (Methods, see Supplementary Data 4–**5**)  Supplementary Data 5 Gene ontologies of brain disorder risk genes based on cMAGMA
Genes (5): BTBD8, NPTN, PIDD1, PRKAA2, RNF207

Column: NIHMS1554664-supplement-Sup_DataSet_5.xlsx-GO_AD-Unnamed_317
Caption: top of the list by performing an incremental enrichment analysis (Methods, see Supplementary Data 4–**5**)  Supplementary Data 5 Gene ontologies of brain disorder risk genes based on cMAGMA
Genes (5): ALPL, GJB5, JUN, NRG1, WNT9B

Column: NIHMS1554664-supplement-Sup_DataSet_5.xlsx-GO_AD-Unnamed_318
Caption: top of the list by performing an incremental enrichment analysis (Methods, see Supplementary Data 4–**5**)  Supplementary Data 5 Gene ontologies of brain disorder risk genes based on cMAGMA
Genes (5): HMGB1, MMP14, STC1, UBE2N, WNT4

Column: NIHMS1554664-supplement-Sup_DataSet_5.xlsx-GO_AD-Unnamed_319
Caption: top of the list by performing an incremental enrichment analysis (Methods, see Supplementary Data 4–**5**)  Supplementary Data 5 Gene ontologies of brain disorder risk genes based on cMAGMA
Genes (5): CCNB2, CTNNBIP1, GJB4, OMA1, TNNI1

Column: NIHMS1554664-supplement-Sup_DataSet_5.xlsx-GO_AD-Unnamed_320
Caption: top of the list by performing an incremental enrichment analysis (Methods, see Supplementary Data 4–**5**)  Supplementary Data 5 Gene ontologies of brain disorder risk genes based on cMAGMA
Genes (5): AGL, FMNL2, HOXB13, NOXO1, PARP10

Column: NIHMS1554664-supplement-Sup_DataSet_5.xlsx-GO_AD-Unnamed_321
Caption: top of the list by performing an incremental enrichment analysis (Methods, see Supplementary Data 4–**5**)  Supplementary Data 5 Gene ontologies of brain disorder risk genes based on cMAGMA
Genes (5): ACTC1, C14orf39, CACNA1H, NCK1, VCAM1

Column: NIHMS1554664-supplement-Sup_DataSet_5.xlsx-GO_AD-Unnamed_322
Caption: top of the list by performing an incremental enrichment analysis (Methods, see Supplementary Data 4–**5**)  Supplementary Data 5 Gene ontologies of brain disorder risk genes based on cMAGMA
Genes (5): ATF3, CARMIL2, CHRNG, FOXS1, WASF2

Column: NIHMS1554664-supplement-Sup_DataSet_5.xlsx-GO_AD-Unnamed_323
Caption: top of the list by performing an incremental enrichment analysis (Methods, see Supplementary Data 4–**5**)  Supplementary Data 5 Gene ontologies of brain disorder risk genes based on cMAGMA
Genes (5): ARHGAP35, CD1D, FZD2, INHBB, SCN8A

Column: NIHMS1554664-supplement-Sup_DataSet_5.xlsx-GO_AD-Unnamed_324
Caption: top of the list by performing an incremental enrichment analysis (Methods, see Supplementary Data 4–**5**)  Supplementary Data 5 Gene ontologies of brain disorder risk genes based on cMAGMA
Genes (5): AIRE, DAPL1, HCLS1, KCNMB2, TAGLN2

Column: NIHMS1554664-supplement-Sup_DataSet_5.xlsx-GO_AD-Unnamed_325
Caption: top of the list by performing an incremental enrichment analysis (Methods, see Supplementary Data 4–**5**)  Supplementary Data 5 Gene ontologies of brain disorder risk genes based on cMAGMA
Genes (5): BRSK1, CACNA1E, F11R, FSTL1, NPM1

Column: NIHMS1554664-supplement-Sup_DataSet_5.xlsx-GO_AD-Unnamed_326
Caption: top of the list by performing an incremental enrichment analysis (Methods, see Supplementary Data 4–**5**)  Supplementary Data 5 Gene ontologies of brain disorder risk genes based on cMAGMA
Genes (5): CARD11, FOXH1, LAD1, RNF41, TGFBR2

Column: NIHMS1554664-supplement-Sup_DataSet_5.xlsx-GO_AD-Unnamed_327
Caption: top of the list by performing an incremental enrichment analysis (Methods, see Supplementary Data 4–**5**)  Supplementary Data 5 Gene ontologies of brain disorder risk genes based on cMAGMA
Genes (5): CD247, DVL3, ITGB2, NEUROG1, NUAK2

Column: NIHMS1554664-supplement-Sup_DataSet_5.xlsx-GO_AD-Unnamed_328
Caption: top of the list by performing an incremental enrichment analysis (Methods, see Supplementary Data 4–**5**)  Supplementary Data 5 Gene ontologies of brain disorder risk genes based on cMAGMA
Genes (5): ADAMTS13, ADGRG3, AP2M1, CD3E, IFI16

Column: NIHMS1554664-supplement-Sup_DataSet_5.xlsx-GO_AD-Unnamed_329
Caption: top of the list by performing an incremental enrichment analysis (Methods, see Supplementary Data 4–**5**)  Supplementary Data 5 Gene ontologies of brain disorder risk genes based on cMAGMA
Genes (5): ALB, CAMK1D, GJE1, ITGA5, JAML

Column: NIHMS1554664-supplement-Sup_DataSet_5.xlsx-GO_AD-Unnamed_330
Caption: top of the list by performing an incremental enrichment analysis (Methods, see Supplementary Data 4–**5**)  Supplementary Data 5 Gene ontologies of brain disorder risk genes based on cMAGMA
Genes (5): ABCF3, GAS6, LRP5, PSENEN, UCN

Column: NIHMS1554664-supplement-Sup_DataSet_5.xlsx-GO_AD-Unnamed_331
Caption: top of the list by performing an incremental enrichment analysis (Methods, see Supplementary Data 4–**5**)  Supplementary Data 5 Gene ontologies of brain disorder risk genes based on cMAGMA
Genes (5): ITGA5, RIPK4, SACM1L, TAL1, ZC3H12A

Column: NIHMS1554664-supplement-Sup_DataSet_5.xlsx-GO_AD-Unnamed_332
Caption: top of the list by performing an incremental enrichment analysis (Methods, see Supplementary Data 4–**5**)  Supplementary Data 5 Gene ontologies of brain disorder risk genes based on cMAGMA
Genes (5): CHUK, PDPN, PITX2, STX5, TRIM52

Column: NIHMS1554664-supplement-Sup_DataSet_5.xlsx-GO_AD-Unnamed_333
Caption: top of the list by performing an incremental enrichment analysis (Methods, see Supplementary Data 4–**5**)  Supplementary Data 5 Gene ontologies of brain disorder risk genes based on cMAGMA
Genes (5): IL15, ITGA1, MATN1, RPL29, TRAIP

Column: NIHMS1554664-supplement-Sup_DataSet_5.xlsx-GO_AD-Unnamed_334
Caption: top of the list by performing an incremental enrichment analysis (Methods, see Supplementary Data 4–**5**)  Supplementary Data 5 Gene ontologies of brain disorder risk genes based on cMAGMA
Genes (5): CATSPERZ, ITGA2, NTNG1, PRKD1, WNT4

Column: NIHMS1554664-supplement-Sup_DataSet_5.xlsx-GO_AD-Unnamed_335
Caption: top of the list by performing an incremental enrichment analysis (Methods, see Supplementary Data 4–**5**)  Supplementary Data 5 Gene ontologies of brain disorder risk genes based on cMAGMA
Genes (5): HTR4, STING1, VAMP2, VANGL2, VCAM1

Column: NIHMS1554664-supplement-Sup_DataSet_5.xlsx-GO_AD-Unnamed_336
Caption: top of the list by performing an incremental enrichment analysis (Methods, see Supplementary Data 4–**5**)  Supplementary Data 5 Gene ontologies of brain disorder risk genes based on cMAGMA
Genes (5): CADM3, CARTPT, CIB1, RBM15, SHISA8

Column: NIHMS1554664-supplement-Sup_DataSet_5.xlsx-GO_AD-Unnamed_337
Caption: top of the list by performing an incremental enrichment analysis (Methods, see Supplementary Data 4–**5**)  Supplementary Data 5 Gene ontologies of brain disorder risk genes based on cMAGMA
Genes (5): FAF1, KIF26B, PDLIM5, SAMTOR, SHISA9

Column: NIHMS1554664-supplement-Sup_DataSet_5.xlsx-GO_AD-Unnamed_338
Caption: top of the list by performing an incremental enrichment analysis (Methods, see Supplementary Data 4–**5**)  Supplementary Data 5 Gene ontologies of brain disorder risk genes based on cMAGMA
Genes (5): ACTG2, LILRA4, MIOS, S100A11, SIGIRR

Column: NIHMS1554664-supplement-Sup_DataSet_5.xlsx-GO_AD-Unnamed_339
Caption: top of the list by performing an incremental enrichment analysis (Methods, see Supplementary Data 4–**5**)  Supplementary Data 5 Gene ontologies of brain disorder risk genes based on cMAGMA
Genes (5): CIP2A, IL10RB, ROR1, TNFRSF11B, XIRP2

Column: NIHMS1554664-supplement-Sup_DataSet_5.xlsx-GO_AD-Unnamed_340
Caption: top of the list by performing an incremental enrichment analysis (Methods, see Supplementary Data 4–**5**)  Supplementary Data 5 Gene ontologies of brain disorder risk genes based on cMAGMA
Genes (5): ABCA1, BBS5, DNAJC25-GNG10, PTCH1, S100P

Column: NIHMS1554664-supplement-Sup_DataSet_5.xlsx-GO_AD-Unnamed_341
Caption: top of the list by performing an incremental enrichment analysis (Methods, see Supplementary Data 4–**5**)  Supplementary Data 5 Gene ontologies of brain disorder risk genes based on cMAGMA
Genes (5): AQP3, ITGA2, LYN, MSX1, TNFRSF4

Column: NIHMS1554664-supplement-Sup_DataSet_5.xlsx-GO_AD-Unnamed_342
Caption: top of the list by performing an incremental enrichment analysis (Methods, see Supplementary Data 4–**5**)  Supplementary Data 5 Gene ontologies of brain disorder risk genes based on cMAGMA
Genes (5): BMP10, CHP1, EDIL3, ITGB3, WRN

Column: NIHMS1554664-supplement-Sup_DataSet_5.xlsx-GO_AD-Unnamed_344
Caption: top of the list by performing an incremental enrichment analysis (Methods, see Supplementary Data 4–**5**)  Supplementary Data 5 Gene ontologies of brain disorder risk genes based on cMAGMA
Genes (5): FANCA, FXYD1, TMEM79, TSC1, YWHAZ

Column: NIHMS1554664-supplement-Sup_DataSet_5.xlsx-GO_AD-Unnamed_345
Caption: top of the list by performing an incremental enrichment analysis (Methods, see Supplementary Data 4–**5**)  Supplementary Data 5 Gene ontologies of brain disorder risk genes based on cMAGMA
Genes (5): COMMD6, GRIN2B, IHH, SYK, ZFYVE1

Column: NIHMS1554664-supplement-Sup_DataSet_5.xlsx-GO_ALS-intersection
Caption: top of the list by performing an incremental enrichment analysis (Methods, see Supplementary Data 4–**5**)  Supplementary Data 5 Gene ontologies of brain disorder risk genes based on cMAGMA
Genes (213): ABCC2, ACACB, ADD1, ADRB1, ADSS2, AGK, AK2, AKAP8L, ALS2, AMBP, ANGEL1, ANKIB1, ANLN, AP2B1, APOA5, APPBP2, ARFGEF1, ASB1, ASB4, ATP2B4, ATP8B1, ATXN3, AXIN1, B3GAT2, BAD, BRCA1, C1QBP, CACNA1G, CAMKK1, CAPN1, CASP8, CBFB, CD209, CD4, CD44, CD74, CD84, CEACAM6, CELF4, CENPQ, CFLAR, CLCA1, CLK1, CNTN1, CPT1A, CREBBP, CRLF1, CRY1, CUL3, CX3CL1, CYBA, DDX11, DERL2, DHX33, DLG1, DNAJA1, DNAJC5, DNM2, DVL2, EED, ELAC2, ELOVL5, ELP1, ERCC1, ERP44, FGF10, FGFR3, FKBP4, FLT4, FSCN1, FYN, GAL, GATB, GCLC, GCLM, GPR18, GUCA1A, HBQ1, HDAC4, HDAC9, HGF, HOXA11, HSD17B6, HSPA5, HSPB1, ICA1, IFRD1, IFT80, IGF2BP2, IL20RA, IL23A, IP6K2, ISL1, ITGA3, ITGA6, ITGAL, JADE2, JAK2, KCNK2, KCNQ1, KDM1A, KMT2E, KRIT1, LAG3, LARS2, LASP1, LETMD1, LIG3, LIMA1, LRP6, LSG1, M6PR, MAD1L1, MADCAM1, MAN2B2, MAPK3, MAPKAPK5, MEF2C, METTL1, MKS1, MMP25, MNAT1, MPO, MRPL28, MTMR2, MTMR7, MYLK, MYOC, MYOM2, NDST1, NDUFAB1, NEDD4L, NLK, NLRP1, NMU, NR1H4, NRP1, NSF, NUP133, OBP2A, PABPC1, PAF1, PAFAH1B1, PAX7, PDE10A, PFKP, PGS1, PHYH, PKD1, PKM, PLA2G2D, PLAUR, PLXND1, POLDIP2, PPARGC1A, PRKAR2B, PROM1, PSMB1, RAB11FIP3, RAB18, RAB32, RABEP1, RCOR1, RECQL, REEP1, RORA, RPUSD1, SARM1, SCARB1, SCFD1, SCNN1A, SELE, SEMA3F, SESN1, SIRT2, SLC25A24, SLC2A3, SLC46A1, SLC7A2, SOX8, SREBF1, SRF, SRRT, ST3GAL1, ST6GALNAC1, STARD3NL, SYNE2, TAC1, TBC1D30, TFB1M, TFPI, TMED7, TNFRSF1B, TNPO3, TP53INP2, TP73, TRIP6, TSPAN9, TYROBP, UGT2B28, UPF1, UPP2, VAMP3, VASH1, VCL, VMP1, VPS41, WBP11, WNT16, WNT8A, YBX2, ZC3H3, ZFYVE21

Column: NIHMS1554664-supplement-Sup_DataSet_5.xlsx-GO_ALS-Unnamed_10
Caption: top of the list by performing an incremental enrichment analysis (Methods, see Supplementary Data 4–**5**)  Supplementary Data 5 Gene ontologies of brain disorder risk genes based on cMAGMA
Genes (260): ABCC2, ABCC8, ABHD10, ADD1, ADGRF5, ADIPOR2, AGA, AGK, AGO1, AK2, AKAP8L, ALOX5, AP2B1, APOA1, APOA4, APOA5, ARFGEF1, ARHGAP44, ARRDC3, AVP, BAIAP2L1, BAMBI, BCAR1, BLOC1S6, BLTP3B, BMPR1A, BNIP1, BRCA1, BTBD1, C1QBP, CACNA2D2, CALCR, CAPZB, CCL20, CD209, CD38, CD4, CD74, CDH17, CEACAM5, CEACAM7, CFLAR, CFTR, CIAPIN1, CLASP1, CLCA4, CLK1, CRLS1, CRTC1, CRY1, CX3CL1, CYBA, DDX11, DDX18, DERL2, DHRS9, DHX29, DNAH5, DPEP1, DRD4, DTNBP1, DVL2, EDEM2, ENG, ERCC2, ERI1, ESR1, EZR, FAP, FCGR2B, FGF10, FGFR2, FGFR3, FOXC1, FUZ, FYN, GABRA1, GAL, GALK1, GCA, GCN1, GLI3, GNB5, GOPC, GPAM, GPI, GPR55, GSK3B, GUCA2B, HBQ1, HBZ, HDAC4, HECW1, HES1, HGF, HIF1A, HIPK2, HS3ST2, HSD17B6, IAPP, ICAM1, IDE, IFRD1, IGF2BP2, IL1B, INPP4A, IRF3, ISL1, ITGAL, JADE2, JAK2, JARID2, KCNAB2, KCNK16, KCNN2, KCNQ1, KCNQ2, KDM1A, KIFAP3, KLHL20, KPNA3, LBP, LIMA1, LMAN1, LTF, MAPK3, MAPK9, MED24, MEF2C, MGST1, MIEF1, MKS1, MNAT1, MPO, MT3, MUL1, MYLK, MYO9A, MYOC, MYOM2, NCF4, NCKAP1, NDC80, NDFIP1, NDUFB2, NEDD4L, NEO1, NFE2L3, NLK, NOP58, NPVF, NR1H4, NRP1, NSF, NSMAF, NSUN2, NTN1, NUCLEOLIN, NUP50, OCA2, OR5C1, OSBPL5, P2RX7, PAF1, PAFAH1B1, PAX6, PAX7, PDE11A, PDK2, PERP, PGS1, PHLDB1, PIEZO1, PIP5K1B, PKD1, PKM, PLA2G12A, PLLP, PNPLA3, PNPLA5, POLR1A, POLR2E, POR, PPARGC1A, PPP3CB, PRKAR2B, PRSS3, PRSS8, PSEN1, PTPN22, PTPRN, RAB11FIP3, RAB18, RAB21, RAP1GAP, RBM22, RIF1, RNF10, RNF216, RORA, RPUSD1, RTN4R, RUNX1T1, S1PR4, SAR1B, SARM1, SARS1, SASH1, SCARB1, SCFD1, SELE, SH2D2A, SH3BP2, SH3GLB1, SIRT1, SIRT2, SIX4, SKAP2, SLC11A1, SLC25A24, SLC2A3, SLC34A1, SLC46A1, SLC8A3, SNAP29, SOX8, SRI, ST3GAL1, ST3GAL6, ST8SIA5, STUB1, SYNE2, TACC3, TACR2, TARBP1, TECR, TF, TFB1M, TGFBR3, TIMP2, TNPO3, TP53INP2, TRMU, TRPC7, TYROBP, UFL1, UGT2B28, UNC13D, UPF1, VAMP3, VCAN, VPS41, VRK1, VTN, WASL, WIZ, WNT3, XYLT2, ZC3H3, ZNF207

Column: NIHMS1554664-supplement-Sup_DataSet_5.xlsx-GO_ALS-Unnamed_11
Caption: top of the list by performing an incremental enrichment analysis (Methods, see Supplementary Data 4–**5**)  Supplementary Data 5 Gene ontologies of brain disorder risk genes based on cMAGMA
Genes (276): ABCC2, ACVR2B, ADAMTS6, ADAMTS8, ADD1, ADIPOR2, AGK, AGO1, AKAP8L, ALKBH1, APOC3, ARHGAP28, ARHGAP44, ASB4, ATP2B4, ATP8A2, ATXN3, BAD, BAMBI, BARX2, BCAR1, BCL2L10, BIRC5, BLOC1S6, BMP5, BRCA1, C1QBP, C4BPB, CASP9, CAT, CAV1, CAV2, CC2D2A, CCDC88C, CCT5, CD1D, CD44, CD58, CD74, CDC37L1, CEACAM1, CELF4, CEMIP, CLASP1, CLDN18, CLEC4M, CLU, CPB2, CPEB3, CREBBP, CRH, CRHR1, CRY1, CUBN, CX3CL1, CYBA, CYFIP2, DCPS, DERA, DERL2, DHX33, DOCK3, DVL2, EDN1, EFL1, EGR1, EHD3, EIF2AK1, ENAH, ERCC2, ERCC8, ESR1, EXOC4, EZR, FCGR2B, FERMT2, FGFR2, FKBP4, FOXA2, FSTL3, FYN, GABRA1, GDAP1, GIPR, GLI3, GNB5, GOSR2, GPR55, GSS, GUCA1A, HACE1, HBA2, HCK, HDAC4, HDAC9, HES1, HK1, HNF4A, HNRNPC, HOXA9, HS3ST3B1, HSPA5, ICAM1, IFT80, IL1B, IL20RA, IL23A, IL33R, IL36G, ING3, ISL1, ITGA3, ITGAL, KANSL3, KARS1, KCNK17, KCNQ2, KEAP1, KIF3B, KISS1, KLC3, KPNA3, KPNB1, LARS2, LIMCH1, LRP1, LTF, MADCAM1, MAN2B2, MAP1LC3A, MAPK3, MAPK9, MARK2, MEF2C, METTL1, METTL22, MGST1, MKS1, MMP25, MT3, MTIF2, MYH7B, MYO16, MYOC, MYOG, NCAPD2, NDUFAB1, NDUFB7, NEBL, NEDD4L, NEO1, NGFR, NLRP1, NME4, NMU, NR1H3, NRP1, NSF, NSUN2, NUP155, OPN3, OR5F1, OSBPL5, P2RX7, PAFAH1B1, PALM, PARP3, PAX6, PAX7, PDE7B, PEF1, PFKFB2, PIGU, PIK3C2G, PKD1, PKP2, PLA2G2D, PLA2G3, PLA2G5, PLEKHO1, PLOD1, PNPLA3, PNPLA5, POLR1A, POLR2C, POLR2E, PPP1R13L, PPP1R15A, PPP2R1A, PRLH, PSEN1, PTCD2, PTGFRN, PTPRU, RAB11FIP3, RAB32, RABEP1, RANGAP1, RARA, RCOR1, RDH8, REEP1, REST, RFC2, RIOK2, RNASET2, RNF10, RPS27A, SAMD4A, SARS1, SART3, SCARB1, SCFD1, SCIN, SDHA, SEC16B, SELE, SERPINE1, SESN1, SH3GLB1, SIRT1, SIRT2, SIX4, SLC11A1, SLC15A1, SLC25A17, SMAD9, SNAP29, SPAST, SPRTN, ST6GALNAC1, ST8SIA1, STON1-GTF2A1L, STX10, STX2, SUPT6H, SYNDIG1, SYNGR1, SYNJ2, TAB1, TACR2, TBC1D30, TBXAS1, TFAP2B, TIMP2, TM9SF4, TNC, TRIM9, TRIP11, TRPC7, TYMP, TYROBP, UBR2, UGGT2, UGT1A6, UGT3A1, UNC13A, UNC13D, UPF1, UQCRC1, USP35, USP6, VASH1, VMP1, VTN, WAC, WASL, WIZ, WNK1, WNT3, XBP1, XCL1, YBX1, ZFAT, ZNF207, ZW10
